Paper: PMC3491318
Gene lists read by software from the paper's tables and supplementary files (Rummagene). Names were converted to human gene symbols, whatever the organism studied; row order is not kept.

Column: fphar-03-00192.nxml--Protein
Caption: to be associated with the metastatic behavior than when using non-isogenic cell lines. Table **1**  Selection of metastasis-associated proteins identified with comparative cell surface oncoproteomicsActnHmgb1Ak2SykDpp4CrryCDH17JUPCEACAM5EGFRTIMP-2NCAMJAM-CTFPROCRCD109ITGA6PTGFRNART3NdrgIHLA-DRαHLA-DRβCD74ecto-5’-NTCD44v6
Genes (13): TF, EGFR, CD74, CEACAM5, ART3, CD109, NCAM1, JUP, PTGFRN, PROCR, CDH17, JAM3, ITGA6
